Paper: PMC9126593
Gene lists read by software from the paper's tables and supplementary files (Rummagene). Names were converted to human gene symbols, whatever the organism studied; row order is not kept.

Column: TEMI_11_2063076.nxml--Genotype
Caption: have been reported to increase the affinity of H5 influenza virus for human-type receptors (**Table 2**)  Mutations detected in the H5N6 viruses that contribute to the increased binding to human-type receptors and virulence in mammalsPB2192G1G2G3G4G5G6G7
Genes (6): GPANK1, MSH5, C6orf47, PRB3, CLIC1, BAG6
